Paper: PMC10320300
Source: Rummagene, which extracts columns of genes from supplementary tables. Genes are given as human symbols even where the study used another organism, and not in the table's order.

Column: main.pdf-1-Unnamed_0
Genes (7): SP1, SP2, SP3, SP4, SP5, SP6, SP7
